Paper: PMC11017837
Gene lists read by software from the paper's tables and supplementary files (Rummagene). Names were converted to human gene symbols, whatever the organism studied; row order is not kept.

Column: xcs-238-924-s003.docx-0-ABI1
Genes (24): AKAP8, ARPC1B, C1RL, CDC34, CREG1, DYNLL1, FKBP1A, GPER1, HNRNPA2B1, IKBKE, LAIR1, LMNB1, MERTK, NCKAP1L, PDIA3, PPIA, PSMB7, PSTPIP1, RAD23B, S100P, SLA, STIP1, TIMP4, UBR4

Column: xcs-238-924-s003.docx-0-ACAA1
Genes (24): ALDOA, ARPC2, C3AR1, CDC42, CST7, DYSF, FLT3, GPI, HP, IKBKG, LAMP1, LPCAT3, MFNG, NCSTN, PDXK, PPM1B, PSMC1, PTGER2, RAP1A, SASH3, SLAMF1, STOM, TLR8, UFD1

Column: xcs-238-924-s003.docx-0-ACLY
Genes (24): ALOX15B, ARPC3, CACYBP, CDK9, CSTB, EDNRB, FOLR3, GRB2, HPRT1, IL10, LAMTOR1, LPL, MGST1, NDFIP1, PFKP, PPP1R11, PSMC3, PTK2B, RBPJ, SBNO2, SLC11A1, STX1A, TMBIM1, UGCG

Column: xcs-238-924-s003.docx-0-ACSL1
Genes (24): ALOX5, ARPC4, CANX, CEBPB, CTSA, EIF4G1, FPR1, GRN, HRAS, IL18R1, LAMTOR2, LRP8, MGST2, NDUFA13, PGAM1, PPP1R14B, PSMC4, PTPN1, RBX1, SEC14L1, SLC15A4, STXBP2, TMBIM6, UNC13D

Column: xcs-238-924-s003.docx-0-ACSL4
Genes (24): AMPD3, ARPC5, CAP1, CEBPD, CTSB, ELANE, FPR2, GSTO1, HSF1, IL1R2, LAMTOR5, LSM14A, MIF, NDUFC2, PGM1, PPP6C, PSMC5, PTPN11, RETN, SELENOS, SLC44A2, SUMO1, TMIGD3, VAMP8

Column: xcs-238-924-s003.docx-0-ACTB
Genes (24): ANG, ASB1, CAPN1, CEBPG, CTSD, ELMO2, FTL, GUSB, HSP90AA1, IL1RAP, LAPTM5, LTB4R, MILR1, NECTIN2, PGM2, PRDX4, PSMC6, PTPN12, RHOA, SELL, SLPI, SURF4, TNFRSF1A, VAPA

Column: xcs-238-924-s003.docx-0-ACTG1
Genes (24): ANXA2, ATP11B, CAPZA1, CFL1, CTSZ, ENPP4, FUCA1, GYG1, HSP90AB1, IL4R, LAT2, LTBR, MLEC, NFIL3, PIK3R1, PRDX5, PSMD1, PTPN2, RHOG, SELP, SMAD1, SWAP70, TOLLIP, VAT1

Column: xcs-238-924-s003.docx-0-ACTN4
Genes (24): ANXA3, ATP5F1B, CAPZA2, CFP, CUEDC2, ENTPD7, FURIN, HAVCR2, HSP90B1, ILF2, LCP1, LYAR, MMP25, NOL3, PIM1, PRDX6, PSMD11, PTPN6, RHOU, SERPINA1, SOCS3, SYK, TPST1, VCP

Column: xcs-238-924-s003.docx-0-ACTR10
Genes (24): ANXA4, ATP6AP2, CASP5, CHUK, CXCR1, EXOSC4, FUT7, HCK, HSPA5, ILK, LGALS1, MAD2L2, MRC1, NPC2, PIN1, PRKACA, PSMD12, PTPRJ, RIOK3, SERPINB1, SOD1, SYT11, TRADD, VPS35

Column: xcs-238-924-s003.docx-0-ACTR2
Genes (24): AP2A2, ATP6V0C, CAT, CKAP4, CYBA, FABP5, FZD5, HDAC4, HSPB1, IMPDH1, LGALS8, MAOA, MSN, NPLOC4, PKM, PRNP, PSMD13, PYCARD, RIPOR2, SERPINB2, SPI1, TALDO1, TRAF3IP2, VSIG4

Column: xcs-238-924-s003.docx-0-ACTR3
Genes (24): APBB1IP, ATP6V1D, CCR2, CLEC4G, CYBC1, FBXO38, GAPDH, HEBP2, HTRA1, INPPL1, LILRA1, MAPK13, MSRB1, NPTN, PLAC8, PROS1, PSMD14, QPCT, RNASE2, SERPINB6, SPPL2A, TBK1, TRAPPC1, VSIR

Column: xcs-238-924-s003.docx-0-ADAM9
Genes (24): APEH, B3GNT2, CCT2, CLU, CYP1B1, FBXO9, GAS6, HK1, IDH1, IRAK1, LILRA2, MAPK14, MT1X, NRAS, PLGRKT, PSMA1, PSMD2, QSOX1, RNASE3, SGMS1, SPRY2, TCIRG1, TRIM25, WDR1

Column: xcs-238-924-s003.docx-0-ADGRE2
Genes (24): APPL1, BAG4, CD163, COMMD7, DBNL, FCER1G, GBA1, HK3, IFITM2, IRAK3, LILRA5, MAPK3, MUC1, OSTF1, PLP2, PSMA3, PSMD3, RAB10, ROCK1, SHARPIN, SPTBN1, TCP1, TSPAN14, XIAP

Column: xcs-238-924-s003.docx-0-ADGRG3
Genes (24): APRT, BATF, CD300C, COMMD9, DDIT4, FCGR1A, GCA, HLX, IFNAR1, IRS2, LILRB1, MAPK7, MVP, P4HB, POLR2E, PSMA7, PSMD4, RAB14, ROMO1, SIGIRR, SRF, TFRC, TSPO, ZBTB7B

Column: xcs-238-924-s003.docx-0-ADIPOR1
Genes (23): ARF1, BCL6, CD53, CORO1A, DDOST, GCLM, HMGB1, IFNAR2, ITGAM, LILRB2, MAPKAPK3, MYD88, PARK7, POLR2H, PSMB1, PSMD6, RAB18, S100A11, SIGLEC10, SRP14, THBS1, TUBA1B, ZC3H15

Column: xcs-238-924-s003.docx-0-ADM
Genes (24): ARHGAP45, BECN1, CD63, COTL1, DICER1, FCGR3A, GM2A, HMGB2, IFNGR1, JAK3, LILRB3, MARCO, MYO1G, PCOLCE2, POLR2K, PSMB2, PSMD7, RAB1A, S100A12, SIRPA, SRPK1, THEMIS2, TXNDC17, ZMPSTE24

Column: xcs-238-924-s003.docx-0-AGPAT2
Genes (23): ARL8A, C1QB, CD68, CR1, DNAJC3, FFAR3, GMFG, HMGB3, IFNGR2, KIF5B, LILRB4, MCEMP1, NAIP, PDAP1, POLR2L, PSMB3, PSMD8, RAB5C, S100A8, SIRT2, STAB1, TIMP1, UBE2J1

Column: xcs-238-924-s003.docx-0-AIF1
Genes (23): ARPC1A, C1QBP, CD81, CRCP, DOK3, FGR, GNS, HMOX1, IGF2R, KRAS, LIPA, MED1, NBEAL2, PDCD10, PPARG, PSMB6, PSME3, RAC2, S100A9, SKP1, STAT3, TIMP2, UBE2N
